Paper: PMC10695557
Gene lists read by software from the paper's tables and supplementary files (Rummagene). Names were converted to human gene symbols, whatever the organism studied; row order is not kept.

Column: medi-102-e36292.nxml--Gene_symbol
Caption: Next, these 4**1**  Information of 10 hub targetsVEGFATNFIL-6PTGS2EGFTP53MMP9IL1BPPARGESR1
Genes (10): TP53, VEGFA, ESR1, PPARG, IL1B, MMP9, EGF, PTGS2, IL6, TNF
